Gene lists read by software from the paper's tables and supplementary files (Rummagene). Names were converted to human gene symbols, whatever the organism studied; row order is not kept.

Genes (7): ACTA2, LOX, CCL2, ICAM1, IL6, COL3A1, LOXL4
Column: 41467_2026_70395_MOESM5_ESM.xlsx-Supplementary_Fig_8-Unnamed_17

Paper: PMC13125569
